Source: Rummagene, which extracts columns of genes from supplementary tables. Genes are given as human symbols even where the study used another organism, and not in the table's order.

Genes (13): ACADSB, ARID1A, BTG3, CEBPG, CPOX, FRAT2, GABBR1, HOXA9, LEF1, MAZ, SMAD4, TENT4B, ZXDB
Column: IJH2014-791045.nxml--Target_gene
Caption: CEBPG, CPOX, E2F1, FRAT2, GABBR1, GATA6, HOXA9, LEF1, MAZ, PAPD5, SF1, SMAD4, and ZXDB (**Table 2**)  Liver-specific target genes with CLIP-seq overlap for 16 microRNAsMAZARID1ACEBPGFRAT2MYC-associated zinc finger protein (purine-binding transcription factor)ZXDBAT rich interactive domain 1A (SWI-like)CCAAT/enhancer binding protein (C/EBP), gammaACADSBHOXA9SMAD4PAPD5BTG3Splicing factor 1GATA binding protein 6GABBR1E2F transcription factor 1LEF1CPOX

Paper: PMC4281389
